Paper: PMC11755902
Gene lists read by software from the paper's tables and supplementary files (Rummagene). Names were converted to human gene symbols, whatever the organism studied; row order is not kept.

Column: 12885_2025_13525_MOESM1_ESM.docx-0-Gene_Symbol
Genes (5): SECISBP2L, CLPTM1L, MPZL3, NAF1, MPZL2

Column: 12885_2025_13525_MOESM1_ESM.docx-1-id
Genes (10): TNFSF10, TDO2, PRPF40A, MESD, RAB31, ATP5IF1, POSTN, JPT1, SH3KBP1, ATP5F1D
